Paper: PMC8591203
Gene lists read by software from the paper's tables and supplementary files (Rummagene). Names were converted to human gene symbols, whatever the organism studied; row order is not kept.

Column: fimmu-12-737401.nxml--pg_mL
Caption: with trophoblast migration and invasion such as IL-6, IL-8, IL-17, GM-CSF and MCP-1 ( **Table 1**)  Cytokine/chemokine expression by hESC treated with TNFαIP-10TNF-αG-CSFVEGFRANTESIL-6IL-8IL-17GM-CSFMCP-1
Genes (6): IL6, VEGFA, CCL2, CXCL10, IL17A, CCL5
